Paper: PMC4136713
Gene lists read by software from the paper's tables and supplementary files (Rummagene). Names were converted to human gene symbols, whatever the organism studied; row order is not kept.

Column: jo5012027.nxml--C
Genes (12): BBS9, C12orf57, C2, C3, C4A, C5, C6, C7, C9, PLAC8, SUPT20H, TBL1XR1
